Paper: PMC9346128
Source: Rummagene, which extracts columns of genes from supplementary tables. Genes are given as human symbols even where the study used another organism, and not in the table's order.

Column: 41467_2022_32005_MOESM3_ESM.xlsx-ST3-Unnamed_19
Caption: The observation that the IGCTs risk variant rs383**1**  Supplementary Data 1
Genes (40): ARL14EP, ATF7IP, BAK1, BCL2L11, CENPI, CLPTM1L, CYTH1, DAZL, DEPTOR, DMRT1, ENOSF1, GPR160, GSPT1, HNF1B, ITIH5, KATNA1, KITLG, MAD1L1, MCM3AP, PITX1, PKNOX2, PPP2R5A, PRDM14, PSMB7, RAD52, RFWD3, SP1, SPRY4, SSR3, TERT, TFCP2L1, TFDP2, TKTL1, TMT1A, TNXB, UCK2, ZFP64, ZFPM1, ZNF257, ZNF728
